Paper: PMC11287474
Source: Rummagene, which extracts columns of genes from supplementary tables. Genes are given as human symbols even where the study used another organism, and not in the table's order.

Column: v1.xml-Table_2-Gene_names
Genes (17): AHNAK, ANXA1, ANXA5, ATP5F1A, ATP5F1B, EZR, FLNA, GAPDH, HSP90AB1, HSPA8, KIF20B, MSN, MYH9, NUP160, PLEC, SLC25A5, VIM
